Paper: PMC13435193
Source: Rummagene, which extracts columns of genes from supplementary tables. Genes are given as human symbols even where the study used another organism, and not in the table's order.

Column: sj-docx-1-pkn-10.1177_1877718X261457830.docx-0-ID; sj-docx-1-pkn-10.1177_1877718X261457830.docx-0-ID
Genes (13): NUCLEOLIN, C6, C2, TBL1XR1, SUPT20H, C5, C4A, C12orf57, PLAC8, BBS9, C9, C3, C7
